Paper: PMC4930699
Gene lists read by software from the paper's tables and supplementary files (Rummagene). Names were converted to human gene symbols, whatever the organism studied; row order is not kept.

Column: v1.xml-Table_1-Gene
Genes (6): ALDOA ENO1 GAPDH LDHB PGK1 PKM
